Paper: PMC12549914
Gene lists read by software from the paper's tables and supplementary files (Rummagene). Names were converted to human gene symbols, whatever the organism studied; row order is not kept.

Column: 41467_2025_64448_MOESM4_ESM.xlsx-Fig_5a-Unnamed_0; 41467_2025_64448_MOESM4_ESM.xlsx-Suppl_Fig_17-Unnamed_0
Genes (8): HDAC3 SIRT5 SIRT6 SIRT4 SIRT7 SIRT1 SIRT2 SIRT3
